Paper: PMC4882104
Gene lists read by software from the paper's tables and supplementary files (Rummagene). Names were converted to human gene symbols, whatever the organism studied; row order is not kept.

Column: nihms786234.nxml--Genes
Caption: interplay between these factors, providing additional mechanistic insight into both aspects of AMD risk. **Table 1**  Genes/SNPs with published AMD associationsABCA4APOEARMS2 /LOC387715*HTRA1*C2/CFBC3CETPCFH*CFHR1/CFHR3CFICX3CR1ERCC6LIPCTIMP3TLR3TLR4VEGFA
Genes (12): TLR4 TLR3 ERCC6 CX3CR1 ABCA4 CFI APOE CETP VEGFA LIPC C3 TIMP3
